Gene lists read by software from the paper's tables and supplementary files (Rummagene). Names were converted to human gene symbols, whatever the organism studied; row order is not kept.

Genes (950): ABCB6, ABCB8, ABCC10, ABLIM3, ACADL, ACTR2, ACY3, ADAMTS20, ADAMTS6, ADCY4, ADGRG1, ADIPOQ, ADIPOR1, ADIPOR2, AFF3, AHCYL1, AHNAK2, AK4, AK9, AKR1C8, AKT3, ALDH7A1, ALG11, ALG2, ALKBH1, AMIGO1, AMPD2, AMT, ANGPTL2, ANKDD1A, ANKRD16, ANKRD46, ANKRD66, AOX1, AP1G2, AP2A2, AP3M2, APBA1, APBB1IP, APOD, APOM, ARGLU1, ARHGAP44, ARL10, ARL11, ARL13B, ARL15, ARL2BP, ARL8B, ARMC1, ARMH1, ARMH3, ARMH4, ARPC1A, ARSG, ARSK, ARTN, ARX, ASAH1, ASAP2, ASB3, ASB9, ASRGL1, ASXL3, ATG3, ATOSA, ATP1A2, ATP1B2, ATP2C1, ATP5MK, ATP6V1G2, ATPSCKMT, ATRIP, ATRX, ATXN2, ATXN7L3B, AURKC, AVIL, B4GALT2, B4GALT7, B9D2, BACH1, BBOF1, BBS2, BCKDK, BCL2L2, BCLAF3, BEND6, BHLHE23, BHLHE40, BLTP3B, BMP1, BNIP3, BRSK1, BSN, BTD, BTG3, BUB1, BYSL, C10orf143, C17orf100, C19orf12, C3orf62, C6orf163, C9orf40, CA4, CA5A, CA5B, CACNG6, CACUL1, CADM2, CALM1, CALM3, CAMK1G, CAND1, CAPS2, CARS2, CASQ2, CCDC107, CCDC138, CCDC14, CCDC43, CCDC62, CCNC, CCNF, CCNI, CCNY, CCSAP, CDC42, CDCA7, CDK16, CDK20, CDK5R1, CDK5R2, CDK7, CDKN1C, CDS1, CELSR1, CENPV, CEP162, CEP55, CEP57, CEP63, CEP85, CERS5, CFAP144, CFAP251, CFAP69, CFAP74, CFDP1, CH25H, CHCHD2, CHKA, CHMP4B, CHPF2, CHRAC1, CHRM2, CHRNA1, CHST12, CIAO2A, CLEC4C, CLIP3, CLK4, CLPX, CNGA4, CNKSR3, CNOT6L, CNTN1, CNTN2, CNTN4, COL11A1, COL11A2, COL17A1, COL27A1, COL9A1, COPS4, COX4I2, CREB5, CROCC, CRYL1, CS, CSF2RB, CSRNP3, CTNNAL1, CTNND2, CTPS2, CTSB, CTSH, CTSS, CTSV, CTU1, CTU2, CTXN2, CUL7, CUX1, CX3CR1, CYP4F8, CYP51A1, DACT3, DAGLA, DBI, DCAF6, DCHS1, DDN, DDX55, DECR1, DEDD2, DEF8, DENND6A, DHTKD1, DHX35, DHX57, DIRAS2, DKC1, DLX1, DMC1, DNAH11, DNAH9, DNAI1, DNAI3, DNAJB14, DNAJC9, DNAL1, DNASE2, DNMT1, DOK3, DOK6, DPM1, DPYSL2, DQX1, DSTN, DUS2, DUSP18, DUSP6, DVL3, DYNC2H1, E4F1, ECD, ECHDC2, EDRF1, EEF1A2, EFCAB10, EFCAB7, EFHB, EFS, EHMT2, EIF5A2, ELFN2, ELMO2, EMCN, EMILIN2, EML4, ENKD1, ENO4, EPAS1, EPHA8, EPHB3, EPN1, EPS15, ERCC6, ERICH2, ETHE1, EWSR1, EXOC4, EXOSC3, EXOSC5, EXOSC8, EXOSC9, FAIM, FAM120C, FAM193B, FAM219A, FAM227A, FAM227B, FAM3A, FAM3C, FAM76B, FBXL22, FBXW5, FCER1G, FGD4, FGR, FLVCR1, FMO3, FOLR1, FOXP2, FOXS1, FPGT, GAL3ST3, GALNT1, GATB, GBP3, GCC1, GCFC2, GCH1, GCKR, GEN1, GFER, GFOD1, GFUS, GGT5, GINM1, GIT1, GLCCI1, GLP1R, GLRB, GLRX5, GLT8D1, GLUL, GNAI1, GNAZ, GNB1, GNG11, GNPDA2, GOLGB1, GOLM1, GOLPH3, GPC1, GPC2, GPLD1, GPR107, GPR176, GPR34, GPT, GPX7, GRIA2, GRK2, GSR, GTPBP6, GTSE1, GUCA2A, GUCD1, H2AJ, H2AZ2, H3-3A, HAPLN2, HCFC1, HCN2, HCRT, HDDC2, HDLBP, HEXB, HIRA, HJURP, HLF, HMGB2, HMGCLL1, HMGXB4, HNRNPA2B1, HNRNPA3, HNRNPH1, HNRNPK, HNRNPL, HNRNPLL, HOOK2, HPDL, HPX, HRH1, HS3ST1, HSF1, HSPA8, HSPA9, HYAL1, HYLS1, ICAM1, ID2, IFT122, IGFBPL1, IGFLR1, IGSF10, IL1R1, IL36R, INHA, INPP5F, INTS6L, IPCEF1, IPO9, IQCM, IQSEC3, IQUB, IRF2BP1, IRF3, IRF5, IRF7, IRF9, ISG15, ISL1, ISOC2, IST1, ITGA2B, ITGAM, ITGB1, ITGB4, ITIH5, ITPKB, JAK2, JMJD1C, JMJD8, JOSD2, KAT2A, KCNAB2, KCNC3, KCNIP2, KCNJ4, KCP, KCTD10, KCTD21, KDM1A, KGD4, KIAA1191, KIF18B, KIF21B, KIF22, KIF2C, KIF5A, KIF5C, KIF7, KIN, KIRREL2, KLHDC8B, KLHDC9, KLHL26, KLHL27, KLHL36, KLHL7, KLRB1, KMT5C, KNTC1, KRT25, KRT8, L3MBTL2, LACTB2, LAMP5, LAMTOR4, LARP1B, LAS1L, LBH, LCLAT1, LCP2, LDLR, LEMD1, LETM1, LETM2, LIFR, LIMA1, LLPH, LMAN2L, LMO3, LPCAT2, LPGAT1, LPIN3, LRRC23, LRRC38, LRRC43, LRRC66, LSM12, MACIR, MACROH2A1, MAF1, MAGEA10, MAGI3, MAK, MAN1A2, MAP2, MAP2K1, MAP2K4, MAP3K10, MAP3K9, MAPK15, MAPK9, MASTL, MATR3, MB21D2, MBD5, MCCC2, MCM10, MCM3AP, MCTP2, MDK, MEF2D, METTL14, MGAM, MGAT3, MIB2, MINDY1, MISP, MKI67, MMAA, MMAB, MMEL1, MOAP1, MOV10, MRGBP, MRPL53, MRPS10, MRPS5, MSX1, MT3, MTERF3, MTF2, MTPN, MX1, MYADM, MYBL2, MYO9B, MYORG, MYT1, N4BP3, NAA40, NBAS, NBEAL2, NCAPD2, NCLN, NDC80, NDP, NDRG3, NDUFAF1, NDUFAF8, NDUFB2, NEB, NEK5, NFE2L1, NFIC, NHERF1, NHERF4, NICOL1, NKX2-2, NLRP1, NLRP3, NOSIP, NPC1, NPEPL1, NPFF, NPRL3, NR1H3, NR2C2, NRARP, NRDC, NREP, NUB1, NUCLEOLIN, NUDT16L1, NUP210, NXF1, OAS1, OCIAD2, OLFM2, OLFM3, OR4E1, ORC6, OSBPL1A, OSBPL7, OSTM1, OTUD7A, P3H1, P3H3, P4HA1, PAFAH1B1, PAH, PALMD, PAM16, PANK4, PARN, PARP11, PATJ, PAX6, PCDH1, PCDHGA3, PCDHGA6, PCGF1, PCGF6, PCP4L1, PDCD7, PDCL3, PDE6H, PDF, PDSS1, PELI3, PEX19, PEX39, PEX6, PFDN6, PFKFB2, PFN1, PFN2, PHACTR2, PIAS3, PIGY, PIK3IP1, PIK3R5, PITPNA, PITPNB, PIWIL2, PKD2, PLEC, PLEK, PLEKHB2, PLEKHF2, PLIN4, PLK5, PLPP2, PLPPR3, PLXDC2, POLDIP2, POLR2A, POMP, PPID, PPL, PPP1R12A, PPP1R13L, PPP1R15A, PPP2R2C, PPP2R5C, PPP2R5E, PRDX4, PRICKLE2, PRKAB1, PRKAR1A, PRKAR1B, PRKCD, PRKCE, PRKDC, PRMT1, PRPF3, PRPSAP1, PRRC2A, PRRG3, PRXL2C, PSMA7, PSMB10, PSMC5, PTCD3, PTGER2, PTK7, PTOV1, PTPRZ1, PURA, PUS10, PWWP3A, PXYLP1, PYGB, R3HDM2, RAB12, RAB21, RAB34, RAB5B, RAB6A, RAB6B, RABGAP1L, RABGGTA, RADIL, RALGAPA2, RANBP1, RANBP17, RANBP2, RAP2A, RASGEF1A, RASL10B, RBM19, RBM26, RBPMS2, RCBTB1, RCC1L, REC114, REEP1, RELL1, REPIN1, REV1, REXO5, RFX1, RFXANK, RGL3, RGS22, RGS4, RGS5, RGS6, RHOD, RHOT2, RIIAD1, RIMBP2, RIMS1, RIMS2, RIMS4, RMND5B, RND3, RNF11, RNF130, RNF144B, RNF216, RNF4, RNF6, RPH3A, RPL17-C18orf32, RPP21, RPS14, RPS19, RPS21, RPS27L, RPS28, RPS5, RPS6KA6, RPS6KC1, RTN2, RYR1, SACK1H, SAPCD1, SAXO6, SBSN, SC5D, SCAMP5, SCAND1, SCARB2, SCML2, SDC3, SDCBP2, SEC31B, SECISBP2, SECTM1, SELENOO, SELENOP, SELENOV, SENP5, SEPTIN11, SEPTIN9, SERINC1, SETD3, SETDB1, SF3B1, SFT2D1, SFXN3, SGO1, SGTB, SH3PXD2A, SHANK1, SHBG, SHKBP1, SIAH1, SLC16A1, SLC18B1, SLC1A4, SLC1A5, SLC22A5, SLC24A2, SLC25A4, SLC31A1, SLC35E1, SLC35H1, SLC36A1, SLC36A4, SLC39A14, SLC39A3, SLC39A5, SLC39A6, SLC4A3, SLC68A1, SLC6A6, SLC7A1, SLC7A6, SLC9A5, SLC9B2, SLCO1A2, SLF2, SLFN11, SLTM, SMC3, SMUG1, SNCAIP, SNN, SNRNP40, SNTG2, SNX10, SNX4, SOD3, SOX11, SP100, SP110, SPAG8, SPARCL1, SPEM1, SPIN1, SPNS1, SPOUT1, SPPL2B, SRCIN1, SRI, SRMS, SRSF11, SRSF2, SSBP3, SSRP1, ST8SIA1, STARD13, STAU2, STK24, STXBP2, STYXL1, SUCO, SUGP2, SVIP, SYBU, SYN1, SYNPO, SYT13, SYVN1, TADA2A, TADA3, TAF9B, TANC2, TBC1D15, TBC1D20, TBC1D22A, TBC1D30, TBCB, TBK1, TCF25, TCF3, TCF7, TCP1, TCTN1, TDG, TEAD2, TEC, TEK, TEKT1, TEKT5, TEX52, TFCP2L1, TFDP1, TGDS, TGFB1, THADA, THAP3, THPO, THY1, TIMELESS, TIMM44, TIPIN, TJP3, TLK1, TM4SF1, TMBIM6, TMCC2, TMED8, TMEM150A, TMEM167B, TMEM204, TMEM208, TMEM235, TMEM258, TMEM278, TMPO, TNC, TNFAIP2, TNRC6A, TOP2A, TOP3B, TP53INP1, TPMT, TPPP, TRA2A, TRAFD1, TRIM17, TRIM65, TRMT9B, TROAP, TSEN54, TSNAXIP1, TSPAN11, TSPAN13, TSPEAR, TSPYL4, TTC16, TTC8, TTF1, TTL, TTLL2, TTLL8, TTLL9, TUBB4A, TXNRD3, UBA6, UBAP2L, UBE2D2, UBE2D3, UBE2E1, UBXN10, UBXN2A, UBXN6, UBXN7, UEVLD, UGCG, UHMK1, UHRF2, UQCR10, USF3, USP28, USP31, VAPB, VAV3, VIPAS39, VOPP1, VPS41, VSTM2A, VWA3A, WASF3, WASHC1, WBP2, WDHD1, WDR54, WDR90, WDR93, WIPI2, WNT7B, XAF1, XBP1, XK, XPC, XPO5, XYLT2, YAF2, YJU2, YWHAE, ZBTB17, ZBTB20, ZBTB22, ZBTB42, ZBTB48, ZC3H7B, ZDHHC24, ZFC3H1, ZFP36L1, ZIC3, ZIC4, ZMAT4, ZMIZ1, ZMPSTE24, ZMYND12, ZNF205, ZNF346, ZNF366, ZNF503, ZNF579, ZNF627, ZNF639, ZNF641, ZNF692, ZNF830, ZNF831, ZNF850, ZWINT
Column: 41386_2021_1027_MOESM2_ESM.xlsx-Female_NAc_core-Unnamed_3
Caption: was also confirmed by the expression profiles of genes related to NIC function (Fig. **S2**)  Supplementary Table 2

Genes (1491): A2M, AAAS, AANAT, ABCB6, ABCC10, ABHD3, ABL2, ACAD10, ACAD8, ACER3, ACIN1, ACOT12, ACTL6A, ACTN1, ACTN2, ACTR3B, ACVR2A, ACYP2, ADAMTS10, ADAMTS17, ADAMTS3, ADAMTS6, ADAT1, ADCY5, ADD2, ADGRA1, ADGRA2, ADGRL2, ADISSP, ADORA2A, ADRA1B, ADRA2C, ADRM1, ADSL, AFF2, AFF4, AGAP2, AGO2, AGPAT4, AIG1, AJM1, AK7, AK9, AKAP8L, AKT1S1, AKTIP, ALDH1A3, ALS2CL, AMER2, AMER3, AMT, ANKRD10, ANKRD13B, ANKRD28, ANKRD55, ANKZF1, ANLN, ANO10, ANO2, ANO6, AOX1, AP1G2, AP1S1, AP4M1, AP5Z1, APH1A, APLNR, APOC1, APOD, APPL2, ARAP3, AREL1, ARFGAP2, ARFGAP3, ARFIP1, ARHGAP10, ARHGAP33, ARHGAP36, ARHGAP4, ARHGAP9, ARHGEF10, ARHGEF16, ARHGEF2, ARHGEF7, ARID1B, ARID4B, ARK2C, ARL5C, ARMC7, ARMCX4, ARMCX5, ARPP21, ASAH2, ASB4, ASCL2, ASIC4, ASS1, ATAD3A, ATG4B, ATMIN, ATOSA, ATP10D, ATP11B, ATP13A1, ATP2B1, ATP2C2, ATP6V0E2, ATP6V1C2, ATP8A1, ATPAF1, ATPAF2, ATRIP, ATRN, ATXN10, AURKB, AVP, AVPR1A, B4GALNT1, B4GALT5, BAHD1, BAIAP2, BAP1, BBOX1, BCAP29, BCAP31, BCAS1, BCL11B, BCR, BEAN1, BEGAIN, BEST1, BICDL1, BLM, BNIP3L, BPIFC, BRAT1, BRIP1, BRPF1, BRPF3, BSCL2, BTAF1, BTD, BTN2A2, C11orf97, C15orf40, C15orf61, C19orf12, C19orf53, C1QL1, C1orf94, C21orf58, C22orf23, C2CD2L, C2CD3, C4BPB, C4orf50, C6orf132, C7orf25, C9orf43, C9orf50, C9orf85, CA10, CA11, CA3, CABYR, CACNA1C, CACNA1E, CACNA1G, CACNA1H, CACNA2D1, CACNA2D3, CACNB1, CACNB3, CAD, CALCOCO1, CALCR, CALN1, CAMK1D, CAMK2A, CAMK2B, CAMKK2, CAMKV, CAMSAP3, CANX, CAPG, CAPN2, CAPN5, CAPNS1, CAPS2, CAPSL, CAPZA1, CARTPT, CASC3, CAT, CBFA2T3, CBLN1, CBLN2, CC2D2A, CCDC106, CCDC142, CCDC146, CCDC18, CCDC190, CCDC24, CCDC33, CCDC57, CCDC78, CCDC80, CCDC82, CCL17, CCM2, CCNC, CCNF, CCNL2, CCNYL1, CCP110, CCPG1, CCSAP, CCT4, CCT5, CCT8, CD164, CD244, CD276, CD2AP, CD300E, CD83, CD9, CD99L2, CDC123, CDC14B, CDC37L1, CDC45, CDC50A, CDH15, CDH18, CDH19, CDH22, CDK17, CDK18, CDKL1, CDKN2B, CDNF, CDV3, CELF2, CELF3, CENATAC, CEP19, CEPT1, CERS2, CES1, CFAP100, CFAP126, CFAP144, CFAP20DC, CFAP221, CFAP263, CFAP43, CFAP45, CFAP90, CFAP99, CFLAR, CFP, CHD2, CHD3, CHERP, CHKA, CHRAC1, CHRM4, CHRNB4, CHST15, CHTF8, CIAO3, CIBAR2, CILP, CIMAP1B, CIMAP3, CIMIP5, CISD3, CITED4, CKAP4, CLBA1, CLDN11, CLDN15, CLIC6, CLIP2, CLIP3, CLIP4, CLSTN3, CLXN, CMTM4, CNOT10, CNOT6L, CNPPD1, CNR1, CNST, CNTN1, CNTN6, CNTNAP1, CNTRL, CNTROB, COBLL1, COL11A2, COL15A1, COL27A1, COLQ, COMMD1, COMMD6, COPG2, COPRS, COPS7B, COQ3, CPEB4, CPM, CPN1, CPNE5, CPNE8, CPSF4, CPT1B, CPTP, CRACDL, CREB3L1, CRH, CRHR2, CRKL, CRTAC1, CRTC1, CRTC2, CSF1, CSF2RA, CSMD2, CTDSPL, CTNNA1, CTNNA2, CTNNAL1, CTTN, CTTNBP2, CUL9, CWF19L1, CX3CL1, CXADR, CXCL14, CXXC4, CYB561, CYB5R2, CYGB, CYP2U1, CYP4F3, CYRIA, DAP3, DAPK1, DAW1, DBP, DCAF11, DCAF12L2, DCAF7, DCBLD2, DCLK3, DCUN1D5, DCX, DDAH1, DDN, DDX11, DDX17, DDX39B, DDX5, DEDD, DEGS1, DENND4B, DEPDC7, DFFB, DGKH, DGKI, DGKK, DHDH, DHX16, DHX32, DHX35, DHX38, DISP1, DISP2, DKC1, DLEC1, DLG1, DLG4, DLGAP2, DLGAP3, DLGAP4, DLK1, DLX1, DMTN, DNAAF1, DNAAF8, DNAH9, DNAI1, DNAI2, DNAJB6, DNAJC12, DNAJC27, DNALI1, DOC2B, DOK3, DOP1B, DOT1L, DPAGT1, DPF1, DPH1, DPY19L2, DRC1, DRC5, DRD1, DRD2, DRD3, DSCAM, DTX1, DUSP15, DYNLRB2, DYRK3, DZIP1L, E2F2, E2F4, EBF1, EBF3, EBPL, ECH1, ECHDC1, EDC4, EDIL3, EFHB, EFHC1, EFHD1, EFNB2, EFTUD2, EHD2, EI24, EIF3E, ELAPOR1, ELAVL1, ELMO2, ELMOD1, ELOA, ENDOD1, ENO3, ENO4, ENOX1, ENPP2, ENPP3, ENPP6, ENTPD2, ENTPD3, ENTREP3, EP300, EPB41L3, EPCIP, EPHA3, EPHA6, EPHA8, EPHB2, EPM2AIP1, EPN2, EPRS1, ERBB3, ERCC2, ERCC4, ERF, ERG, ERLEC1, ERLIN1, ERMARD, ESYT3, EWSR1, EXOSC10, EXOSC2, EYA1, F12, F8, FAAP100, FAM124A, FAM131C, FAM163B, FAM167A, FAM171A1, FAM20B, FAM217B, FAM3A, FAM76B, FAM91A1, FAR2, FASTKD1, FAT3, FAXDC2, FBF1, FBXL16, FBXL17, FBXL19, FBXO2, FBXO30, FBXO32, FBXO34, FBXO39, FCHO1, FDFT1, FDX1, FEN1, FGFR2, FHDC1, FHOD3, FIG4, FILIP1, FN1, FNIP2, FNTA, FOLH1, FOLR2, FOXF1, FOXO6, FOXP2, FOXP4, FRA10AC1, FRAS1, FREM2, FRMD6, FUCA2, FURIN, GABRA1, GABRA4, GABRD, GABRE, GAL, GALNT6, GALNTL5, GAP43, GAPDH, GATA2, GATM, GCA, GCK, GCKR, GCLM, GDPD2, GDPD5, GEM, GFRA2, GGA1, GGCX, GINS3, GIPC2, GJB1, GKAP1, GLA, GLB1, GLMN, GLRB, GNAS, GNG11, GNG2, GNG7, GNL3L, GPC3, GPR143, GPR155, GPR156, GPR88, GPRC5B, GPRIN3, GPX2, GPX3, GPX7, GREB1L, GRHL3, GRIA2, GRK3, GRM5, GRM8, GSN, GTF2E2, GTPBP2, GTPBP6, GUCY1A1, GZF1, H3-3A, HAS3, HCN4, HCRT, HCRTR2, HDAC10, HEBP2, HECA, HECTD3, HECW2, HIF1AN, HINFP, HINT3, HIRA, HLA-DOA, HMGCS2, HNRNPA3, HNRNPL, HPCA, HRH3, HSD17B1, HSD17B7, HSD17B8, HSD3B7, HSDL2, HSPA13, HSPA8, HSPB8, HSPBAP1, HVCN1, ICA1L, ICAM5, IFI35, IFIT1B, IFT80, IFT81, IFTAP, IGF2BP2, IGFBP5, IGFN1, IGSF10, IL10RA, IL16, ILDR2, IMMT, INF2, INPPL1, INSIG1, INSYN2A, INTS1, INTS10, INTS2, INTS7, IQCK, IRAK2, IRF3, ISYNA1, ITGA10, ITGA11, ITGA3, ITGAV, ITM2B, JAGN1, JMJD8, JPH3, JPH4, KANK3, KATNA1, KATNIP, KBTBD3, KCNA4, KCNA6, KCNC4, KCNF1, KCNH4, KCNIP1, KCNIP2, KCNJ4, KCNJ5, KCNK2, KCNN1, KCNT1, KCP, KCTD1, KCTD17, KDM1B, KDM4B, KDM5C, KIAA2012, KIF13B, KIF17, KIF19, KIF2A, KIF5C, KIF7, KIFC2, KIRREL1, KIRREL3, KLF9, KLHDC2, KLHL2, KLHL32, KLK6, KMT2B, KMT2D, KNDC1, KPTN, KRCC1, KRT18, KRT71, KRT8, L3MBTL2, LAMP5, LAMTOR5, LDLRAP1, LEMD2, LEPR, LGALS3, LGI3, LGMN, LHPP, LIFR, LIMA1, LIMD2, LIMK1, LIN7B, LIPA, LMBR1L, LMF1, LMNTD1, LMO7, LNX2, LONP1, LPCAT2, LPCAT4, LPIN3, LPL, LRFN1, LRP12, LRP3, LRPAP1, LRRC10B, LRRC7, LRRC75B, LRRK2, LRRN4CL, LRRTM2, LRWD1, LSAMP, LSM2, LTK, LYPD1, LYPD6, LYPLA1, LZTFL1, LZTS3, MACROD1, MAG, MAGEE1, MAGI3, MAK, MALT1, MAN2A2, MAP1B, MAP1S, MAP2K1, MAP3K10, MAP3K13, MAP3K3, MAP3K5, MAP6, MAPK14, MARCHF8, MARK2, MAST1, MAST3, MAU2, MAZ, MBD6, MBTD1, MCFD2, MCM3AP, MCTP2, MDC1, MDFIC, ME1, MEA1, MED12, MED12L, MED23, MEGF10, MEGF8, MELTF, METRN, METTL25B, METTL6, MFSD11, MFSD6, MFSD8, MIA3, MIB2, MICALL1, MICU1, MIER2, MIMS1, MINAR2, MINK1, MINPP1, MISP, MKRN1, MLLT6, MME, MMGT1, MOB4, MOCS2, MORC2, MOSPD3, MOV10, MPP2, MPP3, MPP7, MPPED2, MPRIP, MPZ, MRAP2, MRGBP, MRPL3, MRPS5, MSH2, MT3, MTA2, MTMR1, MTR, MYADM, MYDGF, MYH14, MYO1D, MYO5C, MYO9B, MZF1, NAA10, NAA38, NAB2, NAT14, NCAN, NCLN, NDN, NDOR1, NDRG1, NDRG4, NDUFB2, NDUFS1, NECAB2, NECTIN1, NEDD4L, NEDD9, NEIL2, NEMP2, NEU2, NEURL1, NEURL1B, NEXN, NF2, NFRKB, NGB, NGEF, NHLRC3, NIN, NIPAL4, NIT2, NKIRAS1, NKX6-2, NMB, NOC2L, NOL3, NOS1AP, NPL, NPRL3, NPY5R, NR1I2, NR3C1, NSFL1C, NSMCE4A, NT5C2, NTN1, NTRK3, NTSR1, NUCB1, NUCLEOLIN, NUDT13, NUDT3, NUDT5, NUP58, NXF1, NXPE1, ODAD1, ODAD4, OGA, OGG1, OPHN1, OR56B4, ORC6, OSBPL8, OSCP1, OTOF, OTUB2, OXSM, P3H4, PACSIN2, PADI2, PAFAH1B1, PAFAH1B3, PAK1, PAK6, PALM, PALMD, PAM, PAN2, PAN3, PANK1, PARD3, PARM1, PARP6, PASK, PBX2, PCBD1, PCDHB7, PCDHGA7, PCNA, PCP4L1, PCYOX1, PDCD11, PDE10A, PDE1B, PDE2A, PDE4A, PDE4DIP, PDE6D, PDE6H, PDE7B, PDIA3, PDK3, PDYN, PDZD2, PDZD4, PELO, PELP1, PER3, PEX12, PFDN2, PFKFB4, PGBD5, PGRMC1, PHACTR1, PHF21A, PHF24, PHGDH, PHLDA1, PIAS2, PID1, PIERCE1, PIGB, PIGK, PIK3CB, PIK3CD, PIP4P2, PIP5K1B, PIPOX, PITPNM2, PKD1, PKIG, PKNOX2, PKP1, PKP4, PLA2G2C, PLBD2, PLCG1, PLCH1, PLCH2, PLCL1, PLD1, PLD3, PLEKHA5, PLEKHA8, PLEKHB2, PLEKHG3, PLEKHN1, PLIN2, PLK3, PLK5, PLOD3, PLPPR1, PLS1, PLS3, PLSCR3, PLXNA2, PLXND1, PMFBP1, PNCK, PNMA3, PNOC, PNPLA8, POC5, PODXL2, POLE, POLG, POLRMT, POMGNT1, POU2F1, PPARGC1B, PPID, PPIP5K2, PPM1G, PPM1L, PPP1CC, PPP1R12A, PPP1R17, PPP1R1A, PPP1R1B, PPP1R26, PPP1R36, PPP1R9A, PPP2R2D, PPP3CA, PPT2, PRDM5, PRELID3A, PRKAA2, PRKAR1B, PRKAR2B, PRKD1, PRKRA, PRMT2IP, PROK2, PROSER2, PROX1, PRPSAP1, PRR7, PRRG1, PRSS23, PRSS53, PRTFDC1, PSD, PSMC1, PSMD12, PTGES3L, PTGR3, PTK2B, PTMA, PTP4A1, PTPN5, PTPN7, PTPRJ, PTPRR, PTRHD1, PUM3, PXMP4, PXYLP1, PYGB, PYROXD1, QRICH1, QTRT1, R3HCC1, R3HDM4, RAB10, RAB15, RAB27B, RAB3C, RAB40B, RAB9B, RABGGTA, RAC3, RAF1, RAMP1, RANBP17, RANBP3, RAP1GAP, RAP1GDS1, RAP2A, RARB, RASD2, RASGRF1, RASGRF2, RASGRP1, RASGRP2, RASSF5, RBFOX1, RBFOX3, RBM10, RBM19, RBM28, RBM5, RBP1, RBX1, RCE1, RCL1, RCSD1, RDH16, RECK, REEP3, REM2, REPIN1, REV1, RFTN1, RFTN2, RFX1, RFX2, RGL2, RGMB, RGS12, RGS14, RGS22, RGS6, RGS9, RHBDD2, RHBDF1, RHBDL3, RHOBTB2, RHOF, RHOG, RHOT2, RHOV, RIDA, RIMS2, RIMS3, RIPK1, RIPOR1, RIT2, RMP64, RNASEL, RNF112, RNF123, RNF128, RNF130, RNF139, RNF14, RNF149, RNF152, RNF166, RNF217, RNF44, RNF5, RNF7, RNH1, RPL8, RPS19, RPS27L, RPS6KA4, RPS6KB2, RPS6KL1, RREB1, RRP1B, RRP9, RSPH1, RSPH4A, RSPH9, RTL9, RTTN, RWDD1, RXRB, RYR1, S100A10, S1PR5, SACK1H, SAV1, SAXO2, SAXO4, SBF2, SBK1, SC5D, SCML4, SCN3A, SCN4B, SCOC, SCRT2, SEC11C, SEC14L4, SEC16A, SEC16B, SEC61A1, SECISBP2, SEL1L, SEMA3F, SEMA3G, SEMA4C, SEMA5A, SEMA5B, SERPINE1, SERTAD4, SETD6, SEZ6, SF3B2, SF3B3, SF3B4, SFSWAP, SGCB, SGIP1, SGSH, SH2D5, SH3BGRL, SH3PXD2A, SHANK3, SHBG, SHD, SHISA4, SHISA7, SHISA8, SHMT2, SIRT7, SIVA1, SIX2, SLC12A5, SLC13A5, SLC14A1, SLC16A2, SLC17A6, SLC18A2, SLC24A4, SLC25A23, SLC25A4, SLC26A8, SLC29A2, SLC35D3, SLC35E3, SLC35F4, SLC35G2, SLC36A1, SLC37A4, SLC39A12, SLC41A2, SLC41A3, SLC44A1, SLC44A4, SLC4A3, SLC6A12, SLC6A13, SLC7A3, SLC9A1, SLC9A5, SLCO3A1, SLFN5, SLFNL1, SLIT3, SLITRK1, SLX9, SMAD2, SMAD3, SMAD6, SMG7, SMIM19, SMPD3, SMPDL3A, SMUG1, SNAPC4, SNRNP35, SNX2, SPA17, SPAG1, SPATA17, SPATS2, SPATS2L, SPCS3, SPECC1, SPEG, SPINDOC, SPIRE2, SPOCK1, SPPL2B, SPRY2, SPRY4, SPSB1, SQLE, SRD5A1, SRPRB, SSBP4, SSRP1, ST18, ST7L, STAC2, STAMBP, STARD10, STC1, STK3, STK32C, STK38, STOML3, STPG1, STRIP1, STRN, STX17, STX2, SUCLA2, SUGT1, SULF1, SULF2, SUMF1, SUN1, SUPV3L1, SURF1, SVIL, SYNDIG1, SYNDIG1L, SYNE3, SYNGAP1, SYNPR, SYT12, SYT13, SYT6, SYT7, SYTL2, TAC1, TAC3, TAF12, TAF1C, TAF4B, TAFA2, TAGLN3, TBC1D10C, TBC1D20, TBC1D8, TBX3, TBX6, TBXT, TCF3, TCTN1, TEC, TECR, TECTA, TEF, TEKT1, TEKTIP1, TENT5A, TERF2IP, TERT, TET1, TFB1M, TFDP1, TFG, TGDS, TGFB1I1, TGFBR3, TGIF1, TGM1, THEM6, THOC1, TIAM1, TIFA, TIMM17A, TKT, TLN2, TLR4, TMBIM1, TMC5, TMEFF2, TMEM106C, TMEM117, TMEM121, TMEM125, TMEM130, TMEM131L, TMEM132D, TMEM151A, TMEM161B, TMEM163, TMEM165, TMEM168, TMEM169, TMEM196, TMEM200B, TMEM214, TMEM215, TMEM250, TMEM270, TMEM38A, TMEM41B, TMEM53, TMEM59, TMEM59L, TMEM63A, TMEM98, TMEM9B, TMIE, TMOD3, TMSB10, TMT1A, TMX1, TMX4, TNFAIP2, TNFRSF4, TNNI3, TOP3B, TP73, TPD52, TPPP3, TRAF7, TRAFD1, TRAIP, TRANK1, TRDMT1, TRERF1, TRH, TRHDE, TRIM36, TRIM46, TRMT13, TRMT6, TRMT61A, TRMT9B, TRO, TRPC3, TRPC4, TSLIG2, TSLIG3C, TSPAN11, TSPAN18, TSPAN8, TSPOAP1, TTC1, TTC21A, TTC28, TTC29, TTC7A, TTC9, TTC9C, TUBA1A, TUBA1B, TUBB2B, TUBB4A, TUBB4B, TXLNA, TXNDC15, UBAP2L, UBE2D2, UBE3A, UBP1, UHRF1, UNC13A, UNC79, URGCP, USP11, USP19, USP27X, USP49, UTP25, VAMP8, VASH2, VAT1, VAV3, VEGFB, VPS35, VPS37D, VPS39, VPS52, VSIG10, VSIG10L, VSNL1, WBP2, WDR4, WDR55, WDR86, WDR90, WFDC11, WFS1, WHRN, WIPF3, WIPI1, WNK3, WNK4, WNT2, WNT7A, WSCD1, XKR8, XXYLT1, YIPF1, YWHAG, YWHAQ, ZBED3, ZBTB1, ZBTB16, ZBTB17, ZBTB20, ZBTB34, ZBTB40, ZBTB7A, ZDHHC14, ZDHHC23, ZFHX2, ZFP82, ZFPM2, ZFTA, ZFYVE27, ZFYVE28, ZGPAT, ZIC4, ZMIZ1, ZMYM3, ZMYND11, ZNF169, ZNF345, ZNF346, ZNF385B, ZNF467, ZNF512B, ZNF513, ZNF655, ZNF692, ZNRF1, ZRANB3, ZSCAN25, ZSWIM1, ZSWIM6
Column: 41386_2021_1027_MOESM2_ESM.xlsx-Female_NAc_shell-Unnamed_3
Caption: was also confirmed by the expression profiles of genes related to NIC function (Fig. **S2**)  Supplementary Table 2

Genes (1388): A2M, A3GALT2, AATF, ABCA7, ABCC6, ABHD1, ABI3BP, ABLIM3, ACAD10, ACAD9, ACKR3, ACKR5, ACR, ACSS3, ACTA1, ACTB, ACTN4, ACTR8, ACVRL1, ADAMTS10, ADAMTS12, ADAMTS14, ADAMTS15, ADAMTSL4, ADAMTSL5, ADD2, ADGRA2, ADGRL4, ADM, AEBP1, AFG2A, AGO1, AHI1, AHNAK, AIFM3, AIMP1, AIMP2, AIRIM, AJM1, AJUBA, AK3, AK7, AKIRIN1, ALDH16A1, ALDH1L2, ALOXE3, ALPK1, ALPK2, ALX1, AMACR, AMER2, AMIGO2, AMOTL2, AMPD2, AMPH, ANGPTL2, ANKDD1B, ANO6, ANPEP, ANTXR2, ANXA1, ANXA2, ANXA4, ANXA5, AOC3, AOX1, AP3M2, APLNR, APOA5, ARAP1, ARAP3, ARF1, ARFGAP1, ARHGAP20, ARHGAP29, ARHGAP36, ARHGDIB, ARHGEF39, ARHGEF5, ARL11, ARL4A, ARL8B, ARMCX3, ARMCX4, ARMH1, ARPC1B, ARPC3, ASAP3, ASB2, ASGR2, ASIC1, ASIC2, ASPG, ASPN, ASRGL1, ATF5, ATL1, ATP13A5, ATP1A1, ATP1A2, ATP2A3, ATP2B3, ATP5MK, ATP6AP1, ATP6V0A4, ATP6V0E1, ATP6V1D, ATP8B1, ATXN10, AXL, B3GLCT, B4GALT4, B4GALT6, B4GAT1, BAG5, BAIAP3, BBS4, BCAM, BCL3, BDKRB2, BEX3, BGN, BICC1, BLVRA, BMP1, BMP4, BMP5, BMP6, BOP1, BORCS5, BRCA2, BRINP3, BRS3, BST2, BTBD16, BTBD3, BTF3, BTRC, C10orf143, C12orf43, C1QTNF7, C1RL, C1S, C1orf115, C1orf54, C1orf94, C2orf72, C4orf50, C6orf132, C9orf78, CA10, CA3, CABCOCO1, CACNA1B, CADM1, CADM3, CALD1, CALM1, CALM2, CALM3, CALR, CALY, CAMK1D, CAMK2N2, CAMKK1, CAMKK2, CAPN1, CARD10, CARD6, CARMIL2, CASP12, CASP7, CASP8, CASQ2, CASTOR1, CAV1, CAV2, CAVIN1, CAVIN2, CAVIN3, CCDC159, CCDC17, CCDC174, CCDC25, CCDC28B, CCDC78, CCDC80, CCL27, CCM2L, CCN2, CCN5, CCND3, CCNF, CCT4, CCT6A, CCT8, CD151, CD163, CD248, CD2BP2, CD4, CD40, CD68, CD74, CD99, CD99L2, CDC27, CDC42, CDC42SE1, CDH11, CDH2, CDH5, CDKAL1, CDKN1C, CECR2, CELSR2, CEP41, CFAP126, CFAP44, CFAP52, CFAP77, CFAP99, CGNL1, CHCHD2, CHMP4C, CHRM3, CHST14, CIITA, CIMAP1B, CITED1, CLDN5, CLEC12A, CLEC14A, CLEC4A, CLEC7A, CLIC1, CLIC2, CMKLR1, CMTM3, CMTM6, COIL, COL13A1, COL16A1, COL18A1, COL3A1, COL4A1, COL4A3, COL4A5, COL4A6, COL5A2, COPB2, COPG1, COPG2, COPS3, COPZ2, CORO2A, COX4I2, COX6B1, CPLANE1, CPSF1, CPXM1, CRACD, CREG1, CRISPLD2, CRMP1, CSF1R, CSF2RA, CSMD1, CSMD2, CSPG4, CSPG5, CSRNP2, CSRNP3, CSTPP1, CTDSP1, CTNNA2, CTSC, CTSH, CUBN, CXCL13, CXCL16, CYB561D2, CYBA, CYBB, CYP27A1, CYP4F3, CYP4V2, CYTH4, DAB2, DACT1, DAG1, DAPP1, DCAF12L2, DCLK3, DCPS, DCTN6, DDAH2, DDR2, DDX1, DDX24, DDX25, DDX27, DES, DHH, DHRS3, DHRS7C, DHX9, DIRAS2, DISP2, DKK2, DLG2, DMC1, DMPK, DNAH1, DNAH2, DNAH5, DNAH6, DNAI3, DNAJC7, DNASE1, DNASE2, DNHD1, DOC2A, DOC2B, DOCK3, DOCK6, DOCK8, DOK3, DOK4, DPF3, DPP6, DQX1, DRAP1, DRC11, DRC12, DRC7, DRG1, DSCAML1, DSTN, DTD1, DTX3L, DUSP12, DUX4, DYNLRB2, DYRK3, EBNA1BP2, ECE1, ECM1, ECRG4, ECT2L, EDAR, EDIL3, EDN1, EDN3, EDNRA, EEF1A2, EEF1B2, EFCAB10, EFEMP1, EFEMP2, EGFL7, EGFL8, EHD2, EHD4, EID2, EIF4A1, EIF4EBP1, ELAPOR1, ELF1, ELK3, ELMOD1, ELN, ELOVL4, ELP2, EMC9, EMILIN1, EMP1, EMP2, EMP3, ENDOU, ENG, ENGASE, ENO2, ENPEP, ENPP1, ENPP5, ENTPD1, ENTPD8, EPAS1, EPHB4, EPHX1, EPSTI1, ERCC4, ERG28, ERI3, ERICH2, ERICH3, ESAM, ESD, ESYT1, ETS1, ETV5, EVA1B, EVA1C, EVC, EXOC3L4, EXOSC1, EXOSC9, EYA2, F13A1, FABP4, FAM110D, FAM120B, FAM149A, FAM163B, FAM174B, FAM181A, FAM216A, FAM50A, FAS, FAT4, FBLIM1, FBLL1, FBLN5, FBXL4, FBXO10, FBXW5, FCER1G, FCGRT, FCMR, FES, FGD2, FGF12, FGF22, FGL2, FHL3, FIBCD1, FIBIN, FILIP1L, FKBP9, FKBPL, FLNA, FMO1, FN1, FNDC1, FOXC1, FOXO1, FOXRED2, FRMD6, FSTL1, FSTL5, FXYD6, FZD4, FZD7, GABBR1, GABRE, GADD45B, GALM, GALNT16, GALNT17, GAPDH, GATA2, GCGR, GCNT2, GDAP1L1, GEMIN6, GFAP, GGA2, GIMAP4, GIMAP6, GJA4, GJA5, GJB2, GJD2, GLIS2, GLRA2, GLT8D2, GLYR1, GNA15, GNAI3, GNAS, GNAZ, GNG11, GNG2, GNG4, GNGT2, GPATCH11, GPER1, GPR101, GPR132, GPR22, GPR4, GPRASP1, GPRASP2, GPRC5A, GPRC5C, GPX1, GRB2, GREM2, GRIA1, GSAP, GSPT2, GSTM1, GUCY2C, H4C8, HACD3, HAGH, HAP1, HCAR1, HDAC2, HERC6, HEXIM2, HIC1, HINT1, HK1, HLA-DQB1, HLA-DRA, HNMT, HNRNPA1, HNRNPD, HNRNPM, HPF1, HPSE, HRC, HS3ST3B1, HSD11B2, HSPA12B, HSPA8, HSPB1, HTR7, HTRA3, HYDIN, IARS2, ICAM1, ID1, ID3, IER3, IFI30, IFI44, IFT22, IGF1, IGFBP2, IGFBP6, IGFBP7, IKBKB, IKBKE, IL10RB, IL13RA1, IL17RA, IL17RC, IL1R1, ILF2, ILF3, IMPACT, INAFM1, ING3, INPP5A, INPP5D, INTS3, IP6K2, IQGAP2, IRAG1, IRF3, IRF7, IRGM, IRX6, ISOC2, ITGA1, ITGA5, ITGA8, ITGAX, ITGB1, ITGB4, ITPR3, JAG1, JAK3, JAKMIP1, JAZF1, JPH2, KANK1, KANK2, KANK3, KANK4, KAZALD1, KBTBD11, KCNE5, KCNK10, KCNK16, KCNMB1, KCNQ2, KCP, KDELR3, KDR, KHDRBS2, KIF27, KIF3C, KIF7, KIFAP3, KLF11, KLHL36, KLHL38, KPNA1, KREMEN1, KRI1, KSR2, KXD1, L1CAM, LAMA2, LAMA4, LAMA5, LAMB2, LAMC2, LAMC3, LAPTM4A, LARS1, LCP2, LDB3, LEPR, LEPROT, LHFPL2, LHFPL6, LHX9, LIMA1, LIMD1, LIMS2, LINGO3, LIPN, LIX1L, LMOD1, LNP1, LNX2, LOX, LOXL1, LOXL2, LOXL3, LPCAT3, LPXN, LRATD1, LRFN2, LRFN5, LRG1, LRIG3, LRP5, LRPAP1, LRRC24, LRRC25, LRRC32, LRRC34, LRRC39, LRRC55, LRRC8B, LRRC8E, LRRK1, LRRN2, LRRTM3, LRRTM4, LSM4, LSP1, LSR, LTBP1, LTBP3, LTBR, LUM, LYL1, LYPD6, LYPD6B, LYSET, LYVE1, LYZ, MADD, MAGEA10, MAGEE1, MAGEH1, MAGEL2, MAGT1, MALL, MALSU1, MAN1C1, MAN2A1, MAP2K1, MAP3K19, MAP3K7CL, MAP4K1, MAPK1, MAPK10, MAPK4, MAPK9, MAPKAPK2, MARVELD2, MBOAT1, MC4R, MCAM, MCHR1, MDFI, MDFIC, MEF2B, MEGF6, MEI4, METTL16, METTL25B, MFAP4, MGAT4C, MICU2, MIF4GD, MISP, MKNK2, MKRN1, MLKL, MLLT11, MMP14, MMP16, MMP19, MMRN2, MORN2, MOSPD1, MR1, MRC2, MRGPRE, MRI1, MRPL19, MRPL40, MRPL43, MRPL51, MRPS10, MRPS15, MRPS22, MRPS25, MRPS27, MSLN, MSRB3, MTMR11, MTMR4, MTX2, MXD4, MXRA8, MYBBP1A, MYCBPAP, MYCL, MYD88, MYH11, MYH7, MYL12A, MYL9, MYLIP, MYLK, MYO1C, MYO1F, MYOF, MYT1, MYT1L, NAP1L3, NAP1L5, NBL1, NBR1, NCAPD2, NCKAP1L, NDN, NDUFAF3, NDUFB4, NDUFS1, NDUFS5, NECAP1, NECAP2, NECTIN1, NES, NET1, NEUROD4, NEXN, NFATC1, NFKB2, NHERF2, NHP2, NIBAN2, NID1, NID2, NINJ1, NINL, NIPSNAP1, NLGN3, NLRP1, NMD3, NMNAT2, NMRAL1, NOAZFP, NOC4L, NOCT, NOL6, NOP14, NOP56, NOS3, NOTCH3, NOVA2, NPAS4, NPTX2, NR1H2, NRG3, NRSN2, NSUN7, NT5C, NT5C1A, NTS, NUDCD1, NUP62, NXN, NXPH1, OAS2, OBSL1, OCLN, OGFOD2, OLA1, OLFM4, OLFML2A, OLFML3, OMA1, OPRL1, OR51E1, OR56B4, ORAI2, ORAI3, OSCP1, OTOF, OTOP1, OTUB1, P4HTM, PALLD, PALM3, PAM16, PARP10, PARP11, PARP14, PARP4, PARP9, PAWR, PBXIP1, PCDH8, PCDHB4, PCDHGA3, PCNX4, PCOLCE, PCSK1, PCYOX1L, PDE5A, PDGFRA, PDGFRB, PDIA4, PDLIM3, PDXP, PDZRN3, PEAR1, PECR, PES1, PEX26, PEX5, PFKP, PFN2, PGAP4, PGGHG, PGM3, PHLDB2, PHLPP2, PHYH, PIANP, PIEZO1, PIK3CD, PIK3R5, PIK3R6, PIM2, PITPNB, PKDCC, PKN3, PLA1A, PLA2G2A, PLAC8, PLCB4, PLCH1, PLEKHA4, PLIN3, PLN, PLOD1, PLP2, PLPPR1, PLPPR5, PLRG1, PLSCR1, PLSCR3, PLSCR4, PLXNC1, PLXND1, PM20D1, PM20D2, PMCH, PNCK, PNMA2, PNMA3, PNMA8A, PNMA8B, PNPLA1, PODXL, PODXL2, POGLUT3, POLM, POLR1E, POMGNT2, POMK, POPDC3, PPFIBP1, PPID, PPIP5K1, PPME1, PPP1R12B, PPP1R18, PPP1R3B, PPRC1, PQBP1, PREPL, PRKAB1, PRKACA, PRKAR1B, PRKCE, PRLR, PRMT1, PRMT6, PROS1, PROX1, PRPS1, PRPSAP1, PRPSAP2, PRR14L, PRR29, PRRT2, PSD4, PSMA3, PSMB2, PSMB3, PSMB8, PSMC2, PSMC4, PSMC6, PSMD11, PSMD14, PSMD6, PSMD7, PSPN, PSTPIP1, PTBP2, PTGFR, PTGIS, PTGS1, PTH1R, PTPN13, PTPN21, PTPRC, PTPRN2, PTTG1IP, PWWP3B, QPCT, QRICH1, RAB20, RAB27A, RAB33B, RAB36, RAB3A, RAB3C, RAB3IL1, RAB6A, RAB9B, RABEPK, RABL3, RAD23B, RAI14, RAI2, RALGPS1, RANBP1, RANBP3L, RAP2A, RAPGEF3, RARG, RARRES1, RARS1, RASGRF1, RASIP1, RASL12, RASSF3, RASSF9, RBBP4, RBM42, RBP1, RBPMS2, RCSD1, RDM1, REEP4, REM1, RERG, RERGL, RFESD, RHOJ, RHOV, RHPN2, RIOX1, RIPPLY2, RNF139, RNF208, RNF214, RNF227, RPF2, RPIA, RPL34, RPLP1, RPN1, RPP38, RPS12, RPS16, RPS21, RPS25, RPS28, RPS5, RPS6, RRAD, RRAGA, RRAS, RRAS2, RRBP1, RTCB, RTL9, RTN1, RUFY3, RUNDC3B, RUNX2, RUVBL1, RYR1, RYR2, S100A4, S100A6, SAP18, SAV1, SAXO4, SCAMP1, SCAMP2, SCG3, SCG5, SCN2B, SCN8A, SCPEP1, SDHAF4, SDR39U1, SEC14L4, SEC23A, SEMA3G, SEMA4A, SERAC1, SERBP1, SERGEF, SERINC1, SERPIND1, SERPING1, SERPINH1, SEZ6L, SEZ6L2, SF3A3, SF3B2, SF3B6, SFMBT1, SFT2D2, SH2B3, SH2D5, SH3D19, SH3RF2, SHC1, SHISA3, SHISA7, SHROOM2, SIGIRR, SIGLEC1, SIMC1, SIPA1, SIRAL2, SIX5, SLC12A4, SLC15A1, SLC16A11, SLC16A12, SLC16A6, SLC18A3, SLC1A2, SLC1A6, SLC22A17, SLC22A5, SLC22A7, SLC22A9, SLC25A11, SLC25A14, SLC26A11, SLC2A12, SLC2A4, SLC35F4, SLC39A5, SLC41A1, SLC43A1, SLC5A5, SLC5A7, SLC67A1, SLC6A5, SLC6A7, SLC7A11, SLC7A14, SLC7A3, SLC7A4, SLCO1A2, SLCO2A1, SLCO2B1, SLFN11, SLFN5, SLITRK1, SLITRK3, SLITRK5, SMAD6, SMARCC1, SMIM3, SMO, SMS, SMTN, SMURF2, SNAPC3, SNRNP40, SNRPD1, SNRPD3, SNTG2, SNW1, SNX21, SOX17, SOX18, SP110, SPAG6, SPC24, SPI1, SPINK8, SPMIP1, SPMIP8, SPRY3, SPRYD7, SPTLC1, SREBF2, SRGN, SRL, SRP19, SRPRA, SRPX, SRRM3, SSC5D, SST, SSTR2, ST3GAL1, ST6GALNAC2, ST8SIA1, ST8SIA3, STAB1, STAMBP, STAR, STAT2, STAT3, STAT6, STBD1, STK17B, STOM, STOX2, STS, STX3, STXBP6, SURF4, SUSD5, SWI5, SWSAP1, SYDE1, SYK, SYN2, SYN3, SYNPO2, SYNPO2L, SYNPR, SYP, SYT6, SYTL3, TAC1, TAF1B, TAF9B, TAGLN, TAGLN2, TAPBPL, TARS3, TAX1BP3, TBC1D10C, TBCCD1, TBX18, TBX2, TBX6, TCAF1, TCEAL1, TCF3, TCF7L1, TCFL5, TCP1, TCP11L2, TDRD9, TEAD2, TEAD3, TEC, TEK, TEKT1, TENM4, TFCP2L1, TFEB, TFIP11, TFPT, TGFB1, TGFB3, TGFBI, TGFBR1, TGFBR3, TGM2, THBS2, THOC3, THOC5, THOP1, THSD7B, THYN1, TIE1, TIFA, TIMELESS, TIMP3, TINAGL1, TIPE2, TJP3, TLE2, TLN1, TLR7, TM4SF1, TMC6, TMED2, TMEM106A, TMEM108, TMEM123, TMEM130, TMEM132E, TMEM134, TMEM140, TMEM150A, TMEM150C, TMEM176A, TMEM200B, TMEM215, TMEM252, TMEM255B, TMEM266, TMEM51, TMEM59L, TMEM60, TMEM62, TMEM64, TMEM86A, TMEM88, TNFRSF1A, TNFSF10, TNFSF12, TNNT1, TNS2, TOB1, TOR1AIP2, TPCN1, TPH1, TPI1, TPM1, TPM2, TRABD2B, TRAF2, TRAP1, TRAPPC6A, TRARG1, TREML1, TRIM21, TRIM46, TRIM47, TRIM63, TRIP10, TRO, TRPM6, TSG101, TSNAXIP1, TSPAN4, TSPAN7, TSPAN8, TSPYL2, TSR2, TTC23, TTC38, TTLL1, TTR, TUBA1B, TUBA1C, TUBB2A, TUBB2B, TUBB4B, TUBB6, TUBE1, TUBG2, TUSC3, TVP23A, TXNDC9, TXNIP, TXNL1, TYROBP, UAP1L1, UBA5, UBE2A, UBE2E2, UBE2S, UBE2U, UBR3, UBTD1, UCHL5, UNC50, UNC5D, UNC93B1, UPB1, UQCR10, USHBP1, USP11, USP27X, USP29, USP39, USP49, USP53, VAMP4, VAMP5, VAMP8, VANGL1, VANGL2, VILL, VIM, VIRMA, VKORC1, VMA12, VPS29, VPS50, VPS72, VSTM2A, VSTM2L, VSTM4, VWA5A, VWF, WBP1L, WBP2, WDR1, WDR33, WDR86, WFDC1, WIPI2, WLS, WNT11, WNT5A, WNT5B, WSCD2, WTIP, XIRP1, YKT6, YPEL5, YWHAE, YWHAZ, ZC3H8, ZC3HAV1, ZFHX2, ZFP36L2, ZFP57, ZFP92, ZFYVE21, ZNF12, ZNF202, ZNF239, ZNF334, ZNF385A, ZNF473, ZNF483, ZNF551, ZNF608, ZNHIT3, ZNHIT6, ZSCAN18, ZW10, ZWINT
Column: 41386_2021_1027_MOESM2_ESM.xlsx-Female_VTA-Unnamed_3
Caption: was also confirmed by the expression profiles of genes related to NIC function (Fig. **S2**)  Supplementary Table 2

Paper: PMC8358005 (part 1 of 4)
